Paper: PMC9840351 (part 1 of 2)
Gene lists read by software from the paper's tables and supplementary files (Rummagene). Names were converted to human gene symbols, whatever the organism studied; row order is not kept.

Column: 13148_2022_1404_MOESM5_ESM.xlsx-Results_0_months-Ensembl_gene_id
Caption: the unaffected mutation carriers to the control individuals before the vitamin C supplementation yielded 3**5**  Additional file 5: Supplemental Table 6. Results from gene expression analyses
Genes (170): GTF2A2, DEFA1B, SLC17A9, PACRGL, CST7, FUCA1, GTF2H2, PAK3, GPAT2, RYR1, B3GALNT2, PLSCR1, GFI1B, HIVEP2, NTPCR, MED18, SLFN12L, VWF, LY6G6F, PAX8, FHL1, ETV7, RASA4, TBKBP1, STAT1, CAVIN2, GZMA, RAP1GAP, KCNN3, FSTL3, IL1B, MXRA8, PLAGL1, RTKN2, WASF3, CPT1A, CTDSPL, SPARC, TUBA8, RIGI, CTTN, PPBP, SASH1, ZFY, CFD, NUTM2E, OSM, THBS1, CTPS1, HERC5, LAIR2, OSBPL3, SAMD3, DOCK4, SNED1, YWHAH, DDX52, NEB, CD160, PARP14, PHLDB2, YEATS2, TUBB1, RGPD2, LRRC56, LIPN, TRIM22, GBP5, ADGRD1, COMMD3-BMI1, RETN, ABCA1, PF4, EXTL2, PTCRA, GBP4, CENPP, IFIT2, TXNRD3, RNPEP, FCGR1A, PDE3A, SH3BGRL2, RIMKLB, RSAD2, GZMB, DRC11, PRKAR2B, AKAP6, ITPRID2, IFIT1, HSPA4L, ADM, TMC8, CASP1, IFIT3, IFI44, NRGN, SLC18A2, MMRN1, ADAMTS1, VXN, SECTM1, GGTA1, PAPSS2, NMI, MYLK, BATF2, NTNG1, FAM20B, SMOX, GZF1, TMEM176B, PTGS1, UTY, SCAMP4, PDE5A, NT5M, DHODH, EPSTI1, MAP3K7CL, SAMD14, APC2, ISG15, GUCY1B1, GBP1, ABLIM3, GNAZ, SLFN13, VSIG4, MMD, C9orf153, ZNF772, MLC1, UST, TNFSF4, FPGT-TNNI3K, TNFSF13B, SPRED1, GP1BB, PEX5, GNG11, KLRD1, GNLY, PARP9, ITGB3, PTPN3, HYAL2, PRSS23, MEST, GBP2, ANXA3, GRIP1, APOL2, HLA-DQA1, GIMAP1-GIMAP5, PDZD4, BBS2, RGPD1, TREML1, FN1, RPL9, PRRT4, GFPT2, WDR17, FGFBP2, ROBO1, KRT72, SMN2, WARS1

Column: 13148_2022_1404_MOESM5_ESM.xlsx-Results_0_months-HGNC_symbol
Caption: the unaffected mutation carriers to the control individuals before the vitamin C supplementation yielded 3**5**  Additional file 5: Supplemental Table 6. Results from gene expression analyses
Genes (181): SPARC, PDE5A, DHODH, ADM, RSAD2, YWHAH, NTPCR, PAX8, TUBA8, MYOM2, PARP14, WASF3, MMD, SECTM1, LAIR2, OSBPL3, SLC17A9, WARS1, IFIT3, HYAL2, GNLY, LIPN, RNPEP, RAP1GAP, VSIG4, HLA-DQA1, APOL2, CTDSPL, RIMKLB, CASP1, SH3BGRL2, KLRD1, SAMD3, GGTA1, CATSPERB, TMC8, GBP1, FCGR1A, TNFSF4, PPBP, CAVIN2, MYLK, C9orf153, SPRED1, NMI, GBP4, HIVEP2, CD160, GTF2H2, PYCR3, SACK1H, RETN, PLAGL1, FSTL3, TRIM22, AKAP6, IFIT2, UTY, DEFA1B, TAF15, PARP9, PRRT4, NUTM2E, TMEM176B, MEST, RPL9, GNAZ, RIGI, CST7, RASA4, FN1, RTKN2, PTGS1, SAMD14, GTF2A2, TNFSF13B, DRC11, ISG15, RAB11FIP3, PHLDB2, SCAMP4, KCNN3, GFI1B, PRKAR2B, SMN2, ADGRD1, ETV7, ITGB3, PTPN3, CNTNAP2, KRT72, PRPF8, TREML1, ABLIM3, FPGT-TNNI3K, NTNG1, NBL1, SNED1, HERC5, RYR1, RGPD1, OSM, DOCK4, GGNBP2, MLC1, FAM20B, MAP3K7CL, GPAT2, ABCA1, FHL1, HSPA4L, CTPS1, UST, GZMB, TUBB1, CENPP, IFI44, SMOX, RGPD2, CTTN, ANXA3, PAK3, BATF2, THBS1, B3GALNT2, EPSTI1, PEX5, MMRN1, LRRC56, GRIP1, ADAMTS1, CFD, PDE3A, VXN, COMMD3-BMI1, VWF, DDX52, MXRA8, YEATS2, GUCY1B1, SLFN13, EXTL2, PDZD4, PRSS23, RASSF7, ZFY, ROBO1, BBS2, IL1B, STAT1, SLFN12L, SASH1, NT5M, FGFBP2, GFPT2, SLC18A2, PTCRA, TBKBP1, GZMA, GNG11, PF4, NEB, NRGN, LY6G6F, GP1BB, PLSCR1, GIMAP1-GIMAP5, PAPSS2, TXNRD3, ZNF772, MED18, PACRGL, APC2, GBP5, GZF1, FUCA1, CPT1A, IFIT1, WDR17, GBP2, ITPRID2

Column: 13148_2022_1404_MOESM5_ESM.xlsx-Results_12_months-Ensembl_gene_id
Caption: the unaffected mutation carriers to the control individuals before the vitamin C supplementation yielded 3**5**  Additional file 5: Supplemental Table 6. Results from gene expression analyses
Genes (177): CFLAR, CASP10, ITGA2B, ASB4, TMEM132A, FKBP4, WDR54, NIPAL3, ACSM3, CYP51A1, MPZL1, HIVEP2, TMEM98, PDK2, RAD52, HS3ST1, POLR2J, VSTM1, CDC27, SCYL3, REXO5, DBNDD1, H4C15, BAD, RPAP3, SLC25A5, ZFX, OLFM1, RECQL, CTDSPL, TFPI, SLC25A13, FBXL3, HLA-DQB1, MMRN1, NFYA, COPZ2, FBN1, TSPOAP1, RTKN2, WNT16, SKAP2, RPL9, FUCA2, GSDMD, ZNF195, PRKAR2B, ABCB4, OAF, TPST1, ZNF689, CENPK, ATOSB, RNF182, RBM6, REX1BD, LAMP2, LASP1, POLDIP2, MAP3K9, AOC1, SPPL2B, FCGR3A, P2RY12, SNX11, PLXND1, AKAP6, TOP2A, CAMP, PKHD1L1, PDK4, MAD1L1, KRIT1, SPATA20, NDUFAB1, ABCB5, NDUFAF7, RALGDS, RHBDD2, KMT2E, MAP3K14, CTTN, RALA, ZMAT4, DPM1, SLC4A1, VPS50, GDE1, VNN1, BACE2, CFH, SLC35E3, CIAPIN1, MSL3, OSBPL7, EPB41L4A, DHX33, ALS2, RIN2, AATF, THSD7A, GCLC, VIL1, ST7, FGR, ZMYND10, DGKG, STPG1, LIG3, MOB4, ZNF229, SEZ6L, CREBBP, BEGAIN, MEOX1, HLA-C, AGAP1, KDM7A, KLHL13, RPS16, SARM1, FZD3, DCANP1, NRCAM, RBM5, GTF3C3, AHNAK, TNFRSF12A, LAS1L, SLC22A16, ANKIB1, FIRRM, ITGAL, NKX3-1, CSMD1, AKAP19, ERBB2, CDK1, SOX8, SDC3, CAMKK1, ENPP4, UPF1, PTPN13, ARHGAP33, HCCS, ERV3-1, CROT, ICA1, ITGA3, CD38, FADS2, MYCBP2, ZNF263, M6PR, MTMR7, TSPAN6, STARD13, LAP3, MPO, CD99, DOCK4, ITGB3, TMEM176A, AK2, KCTD3, DVL2, BBS2, NCOA6, ARF5, MCUB, IBTK, AP2B1, THBS1, KDM1A, BAIAP2L1, GCFC2

Column: 13148_2022_1404_MOESM5_ESM.xlsx-Results_12_months-HGNC_symbol
Caption: the unaffected mutation carriers to the control individuals before the vitamin C supplementation yielded 3**5**  Additional file 5: Supplemental Table 6. Results from gene expression analyses
Genes (182): ITGA2B, FADS2, ZNF263, CD38, THBS1, COPZ2, SNX11, DOCK4, AATF, LAS1L, MCUB, CENPK, PKHD1L1, TMEM98, NIPAL3, AGAP1, SARM1, STARD13, KDM1A, HS3ST1, AHNAK, RALA, MPZL1, DDX52, TPST1, OSBPL7, GCLC, CYP51A1, RECQL, KDM7A, RIN2, RAD52, FGR, PTPN13, CNTNAP2, LAMP2, GTF3C3, UPF1, CROT, FCGR3A, REXO5, TSPOAP1, ST7, OAF, RPL9, GDE1, KMT2E, PDK4, CASP10, AP2B1, CFH, ZNF195, TMEM132A, SLC25A13, SLC25A5, ZNF117, SDC3, VNN1, ATOSB, SOX8, VSTM1, CAMP, CIAPIN1, NDUFAF7, RALGDS, BEGAIN, BAD, M6PR, RBM5, RPAP3, HCCS, MSL3, RHBDD2, RTKN2, ANKIB1, RPS16, ALS2, BBS2, CTDSPL, SLC4A1, HIVEP2, ARHGAP33, DHX33, DPM1, DBNDD1, STPG1, WNT16, POLDIP2, CDK1, ABCB4, ARF5, REX1BD, LIG3, AK2, ZFX, FIRRM, MTMR7, FUCA2, H4C15, FBXL3, SEZ6L, KCTD3, ACSM3, ITGB3, MMRN1, TNFRSF12A, ERBB2, POLR2J, MOB4, ZMAT4, ITGA3, FZD3, VPS50, FBN1, MPO, KRIT1, GSDMD, SKAP2, RNF182, ITGAL, ASB4, SLC35E3, MAP3K9, CDC27, AKAP6, CFLAR, TSPAN6, NCOA6, DCANP1, HLA-C, VIL1, IBTK, NFYA, ICA1, FKBP4, ZNF229, TOP2A, WDR54, HLA-DQB1, TFPI, SPPL2B, ERV3-1, MAD1L1, RBM6, LASP1, EPB41L4A, BAIAP2L1, KLHL13, PDK2, KLF13, ZNF689, PLXND1, FCGR2C, ABCB5, BACE2, AKAP19, OLFM1, ZMYND10, DGKG, ENPP4, TMEM176A, GCFC2, MEOX1, CTTN, DVL2, AOC1, THSD7A, CD99, PRKAR2B, MYCBP2, SLC22A16, MAP3K14, SPATA20, CREBBP, NDUFAB1, NRCAM, P2RY12, CAMKK1, SCYL3, CSMD1, NKX3-1, LAP3

Column: 13148_2022_1404_MOESM2_ESM.xlsx-transcription_factor_names-Transcription_factor
Caption: For transcription factor (TF) binding sites, we used ChIP-seq data from ENCODE [18, 19] GM1**2**  Additional file 2: Supplemental Table 2. List of transcription factor names and ENCODE file accession IDs
Genes (149): EP300, KLF5, SMAD5, ETV6, EBF1, BACH1, IKZF1, ESRRA, MYC, NKRF, ZFP36, NBN, CHD1, SUPT20H, IKZF2, ARNT, CBX5, TBX21, RCOR1, YY1, E2F4, EED, KAT2A, EZH2, BRCA1, CHD2, RXRA, SIN3A, MTA2, NR2C2, ZNF24, IRF3, CBFB, MXI1, NRF1, ELF1, ZSCAN29, ATF7, TCF7, BMI1, TCF12, MAX, SPI1, USF2, ZNF143, EGR1, TAF1, SREBF2, MEF2A, ZZZ3, ATF2, STAT5A, NFYA, STAT3, JUNB, NR2F1, ETS1, MAZ, HDGF, BCL11A, NR2C1, CBX3, RUNX3, BCLAF1, SUZ12, NFATC3, ZNF384, NFXL1, ZNF217, ZBED1, PAX8, CHD4, GATAD2B, PML, REST, GABPA, HCFC1, PBX3, FOXK2, RAD51, WRNIP1, LARP7, JUND, IRF4, MAFK, ELK1, MEF2B, NFATC1, ZNF622, MYB, ASH2L, CEBPB, TBP, SKIL, CEBPZ, POU2F2, E2F8, CREB1, E4F1, USF1, FOXM1, SMAD1, ZBTB40, TARDBP, SIX5, TBL1XR1, ATF3, BCL3, CTCF, RELB, IRF5, ZBTB33, HDAC6, ZNF207, CUX1, MEF2C, ZEB1, RB1, RBBP5, ZNF687, RFX5, SREBF1, SRF, HSF1, MLLT1, ARID3A, PAX5, TRIM22, MTA3, UBTF, RAD21, BATF, KDM1A, PKNOX1, SMARCA5, DPF2, SMC3, POLR2A, ZNF592, NFIC, TCF3, NFYB, STAT1, CREM, FOS, SP1, BHLHE40, HDAC2, YBX1

Column: 13148_2022_1404_MOESM6_ESM.xlsx-B_cells-Gene
Caption: mutation carriers and controls either before or after the vitamin C trial (Additional file **6**)  Additional file 6: Supplemental Table 7. Cell type specific expression differences between unaffected mutation carriers and controls
Genes (11): SPIB, CD79A, CDCA7L, LSM2, HABP2, CD22, TNFRSF13C, DENND5B, CLEC17A, IL17RB, ITPR1

Column: 13148_2022_1404_MOESM6_ESM.xlsx-NK_cells-Gene
Genes (2283): NDUFS6, CDCA7, NOVA2, GAD1, WRNIP1, ZNF691, LRRC38, ASPHD2, CHST9, CEND1, ZNF831, PDIA6, UCK2, KATNA1, PHLDB2, SLC9B2, OGT, DCC, ST8SIA6, TMEM229B, ABHD6, PPP3R1, TAF2, IRX6, OR7A5, UBE2L3, SEZ6, TUBB4A, SERINC2, GID8, HNRNPU, SHANK2, RNF213, FAM76A, SEC16A, MAOA, ZSWIM5, GOLGA8K, TEKTL1, NEO1, USP38, NPR2, DLX6, DNAJC1, CLTC, BTBD17, ASB16, LARP4, UPF2, DSC3, YES1, GZMH, DSTYK, ORC2, P2RY11, SLC29A4, RABGGTA, INSIG2, EFEMP1, ACSL5, LRRC61, KPNA6, WSCD1, CD320, HELB, SLA, SHISAL1, INTS14, PIERCE1, WDR20, EDN3, COPZ1, GATA5, HEXA, C1QTNF2, PPP5C, DUSP5, ANXA8, SPEF1, MCOLN2, USP7, MMAA, RNASEL, LGALS9, FARS2, RAB1B, CLIP1, ACP7, IST1, GDF1, GPX7, WARS2, GCLM, ZMYND11, IL2RB, SMIM15, APOBEC3G, ARHGEF39, GOLGA8A, MAT2B, NAB1, SPIN4, SHISA3, ATG4D, NOL8, CRNKL1, GPRIN2, CSTF2T, DYNLL2, MAB21L2, PRPS2, ST6GAL1, ATP2A2, CRMP1, DIP2A, VPS16, NDUFAF7, MOV10, PELI2, MDH1B, HNF1A, PCDHB12, TPRN, KLHL4, TSPOAP1, PCDHGC3, ERN1, KIF11, CAMK2N2, CTBP1, PDGFRB, NAPB, GSC, NNAT, TAGLN3, HSPA8, POLB, TBX15, FREM1, TRIB3, SLC27A4, KLHDC2, DPP7, B4GALT1, ILF2, NCOA5, IFNG, STUM, MCCC2, PCDHB6, HPS3, SORBS1, INO80B, INPP5D, HOXD10, VPS4A, ZNF317, TIMM10, PLA2G10, ABHD15, KMT5A, COL5A3, SLC17A3, SOX10, TMEM215, ALDH1A1, KCNK15, C1QC, MCM3, CATSPER3, FAM13C, REXO4, GCNT2, ARFGAP1, MYO9A, LAIR2, COX17, PLAAT3, GGT6, GPR162, ATP8B3, DTHD1, KCNK12, SEC11C, FGFBP2, ZC3H12A, CYP2B6, OR3A1, RBM33, RGN, GORASP2, SPTAN1, VPS37D, MTERF3, SOHLH2, EDEM2, EIF2S3B, PSMD3, ELFN1, PCDHGB7, ZNF28, PA2G4, ODF2L, FOXP4, GCN1, ATP5F1B, CORO6, RNF150, DUSP10, MTRFR, ARHGAP25, SAMD3, IQSEC1, ACOT4, ATG16L1, PMS1, CCDC124, ZNF407, USP21, MSI2, PHF14, RHOF, TP53, DKC1, ADGRG1, ZNF207, NDUFA8, NOTO, HOXC13, RRP36, VCX, HDAC11, CLEC2B, EPHA7, KCNB1, PZP, TTL, HLF, PCDHGA12, SLC30A10, STK17A, FRMD3, TMPRSS6, FITM1, HCST, OVOL2, HMGN5, NIPBL, ADAMTS16, CXCR6, ST3GAL5, GPRIN1, PUS3, DHRS7B, TBC1D2B, CAPN8, ARVCF, PARP12, ERICH5, SIX1, ZNF628, VDAC3, EIF5A2, FBXW2, CAST, PORCN, PCDHGB3, TADA1, DRC2, SNRPB2, NR3C1, TRAM2, SARM1, CT47A7, TCERG1L, DRG2, MEX3C, FNDC3A, PPP1CA, UTP4, EXOC7, TRIM32, CEP192, SCP2, ZMIZ2, CTSC, SGCA, RANBP3, TMEM244, SESTD1, HES2, JAZF1, CYP4F8, TFR2, CIMAP2, DYNLRB2, HHIP, SRRM3, CSNK2A2, IKZF1, PLCZ1, ITGB1BP1, IKZF3, AGBL5, C3orf52, TRIM21, TEDC1, C1QTNF1, SYNE1, STAMBPL1, NEU4, AMY1B, KCTD17, CARMIL3, TPSG1, ZNF460, BCAN, KCNK1, NIT1, USH1G, PCDHGA6, ERI2, ZNF16, ARL4C, CCSER2, UBE2V1, PPP1R13B, BABAM2, SMAD7, ARMC7, FCRL4, NEK8, ZNF800, KIF21A, DNAJC13, GLB1L3, GPSM1, XBP1, MRPL34, KAT2B, ARMC12, EIF4E, SLC39A14, CEACAM1, PTPN1, SBK1, RAB19, RTP2, HTR5A, POLR3K, ZFYVE28, KLK15, RGS20, SLC39A13, PTTG1, TRAM1, CPOX, PCDHGB6, CD3G, SPAG1, UBA7, ETNK1, IAPP, ALMS1, RPA2, TLR3, LUZP1, AGPAT4, AVEN, PLK2, PCDHGA7, PPP2R5C, PCDHGC4, KCNAB2, TTBK1, ELOVL5, TOPBP1, CYP4F11, GAL3ST1, L1CAM, KLK1, TBC1D19, SVEP1, POGLUT1, FIG4, GRIN3A, PCNX2, FZD2, SLC38A7, PDPN, NME8, HCRTR1, TLX1, BATF, FBXW10, CCDC134, PARP14, RNF125, LGALS8, VOPP1, JHY, ASCL4, NUP98, DTNBP1, PSMB6, COL6A5, NF1, PRR20D, HTRA2, CDC123, CCDC73, PSMD8, C9orf85, GZMB, LPXN, NEUROG1, SEC24C, CAPN15, FANCI, ZNF296, ATP6V1H, ITGAL, CNGB1, RER1, GPR68, TK1, BARX1, TMEM273, ZNF644, ZAP70, API5, SSBP3, HECA, MCF2, RALGAPA2, APOBEC3C, RBBP7, TBX5, RSPH6A, PRSS8, ZSCAN5A, TRPV2, SLC25A22, AFG3L2, NDRG1, PLEKHF1, PLIN2, SIX3, UBR2, EFR3A, MEX3D, PCDHGB2, CA2, OR3A2, SP140, RDH10, FAM163B, DDHD1, HACD1, GBP4, PCMTD1, THRAP3, TRAF2, SEC31B, CUL4A, NFATC4, KBTBD4, GPKOW, FYRD1, MATK, RNF207, MUC2, CDK5RAP1, C14orf180, KDM4A, RNF44, USP36, SNRK, RAB39B, EPHX4, INTS7, MYH6, YARS1, SPN, TIMM21, EQTN, CTRC, UBXN10, MIS18BP1, HSP90B1, GJA4, MEF2D, LIX1L, SPOCK3, TFDP2, XAB2, IL27, RAD51, CLPTM1L, PODN, WNT6, HHAT, OR8S1, GBP2, NCOA4, ABHD17A, CHST7, TOP1, TMEM200B, ALKBH6, ACTG2, SRBD1, ELOA, MAP3K5, H2AB1, KDM5A, RBBP5, ODF2, ZFP90, CABLES2, NMUR1, CMKLR1, MCPH1, RAPGEF3, KRTAP10-3, ZNF672, NLRC3, CDKN2C, FOXN4, PDCD1LG2, YWHAQ, POLR2E, GJC1, DAXX, RBPJL, ALPK2, SLC25A41, DUSP28, PRDM13, GAL3ST3, LASP1, AP4B1, PRF1, ZNF683, AKR1C8, MYBL1, PARK7, PRPSAP1, WEE1, FOXS1, MRPL10, GRIK3, TMEM163, MIEN1, CCDC97, RRAS2, DUSP4, FANCG, TMEM74B, MRGPRX2, IL21R, KCNF1, LRR1, PLAAT4, SYT11, RTKN, NOP9, MBNL1, SLC4A1AP, STAU1, CMC1, GRM1, SNAI1, ANKRD61, SKIC2, SLC5A1, SUCLG1, AKNA, TRA2A, NAA10, RNF19A, CXCL12, FDPS, PYHIN1, GBA2, CLSTN3, EMB, ULBP3, SHPRH, MICALL1, PLEKHA2, CLIC3, CYP51A1, TRPC4AP, ARHGAP8, SLX4IP, TTC38, GABARAP, RMND5A, KLHDC3, FOXN2, WFIKKN2, C18orf21, TTC13, WFDC2, TAPBP, TCTN3, WNT1, PRUNE2, EPHA8, SNTN, LSS, LRP8, LZTFL1, CBLB, DRAXIN, RMDN3, USP46, FGF5, DAZAP1, JAKMIP2, FDFT1, MTF2, PRKD2, ABHD16A, TREX2, PNMA3, DCUN1D5, DYNC1I2, FCRLB, TRARG1, LAX1, GRIK1, DGCR8, SIRT5, TBCD, PSORS1C1, SLC35B1, ZNF620, GPC4, C2CD4A, ARL6IP1, FCRL3, EVA1C, GOLGA4, CTAG1A, GNG2, NXPH3, ACTR3C, BICDL1, MYO6, ART1, KCNK5, CIAO1, CNGA1, AUTS2, APOL4, PHF2, DLL4, PSD2, IL18R1, PCDHGA4, GJA10, DPH7, MYRFL, PM20D1, ADA, RNF166, TOR1AIP1, CDH11, CMTR1, TRIM64, LMAN1, RTL5, CCDC22, TP53I13, HSPH1, YPEL1, TMEM44, FUT2, ASS1, FEN1, GNGT2, NOL10, ABI3, INVS, DNMT1, XKR6, AOPEP, SLC35B4, CALCOCO2, NEDD9, PHF21B, OSBPL5, DCP1B, JAK3, NLRC5, DNPEP, SNAPC5, CHST4, AKR7A2, VILL, GOLGA6L2, SPATA12, MACF1, BLCAP, TNIP3, DHX33, LRRC41, RLN2, RBMXL3, PPP1R3C, PPP1R12A, TRHDE, TMEFF2, SSRP1, IL15, ZNF490, FTSJ3, SLC10A4, HSPA5, FASLG, ABCA5, NKIRAS1, YWHAG, MKX, SNX24, KLHL17, CEP78, MPV17L2, LMTK2, ARPC5L, CHST1, ARID5B, RIDA, GRIN1, GPR141, EPG5, ZMYND19, KIF18A, NUAK1, TRIM46, USP19, PRKX, ACOT1, KRTAP5-11, LRRC63, GLUD1, PIK3CG, YAF2, NUGGC, LTB4R2, NPC1, UBQLN4, PTK2B, SHFL, NASP, UHRF2, H2AC16, SOX2, GPRIN3, SACM1L, CFAP418, RDH5, NECTIN4, SAP30, SYT12, TSTD2, APOBEC3D, CEP164, ARMH3, CD247, AP1G1, SRMS, MYO1G, TERF1, NGRN, EYA3, GABRB1, AQP11, MSL2, TRANK1, ARCN1, GBP6, DNAAF6, AGXT, PCDHA11, SLCO6A1, GPR52, TOR1B, HSPA9, PTPRM, PRELID3B, NABP2, CCND2, RBM22, NUP210, GLRB, PIP4K2C, TMBIM6, FHL3, ANAPC4, SAMD4A, PCDHGB4, KANSL3, B4GALT3, GPC6, SLAMF8, PRSS23, WNT4, ATP6V0A2, STAT4, PSTK, CHEK2, BCL2L13, FARP2, ERBB2, ELP6, PLD3, HECTD2, SLC5A3, RABGAP1L, SRGAP2, LOXL4, SMAGP, PDZD4, SLFN13, TMOD3, PLS3, C1QL1, ZNF71, ME3, TSHZ1, RNF115, MVB12A, H2AC17, SLC18A1, ZBTB32, CD81, CDK13, TMEM186, KRTAP10-11, USP24, APOBEC3F, SUSD5, RNF185, F2, TTF1, CFHR1, CD84, HACL1, PRR16, PPP6R3, DTX3L, GAR1, C1R, GLYATL1, BTBD18, MLEC, ELOVL6, PCDHGA8, MOSPD1, ZC2HC1B, AFG2A, NFATC2, IL32, ERG28, TMEM35A, TMX4, FAM131B, PAFAH1B2, RBKS, TAS2R4, MASP2, CD70, KLRF1, SCN8A, IGFBP3, SMPD2, PDGFD, PIGC, TTYH2, POM121L12, VPS26B, SIX2, SPECC1L, CDKN2A, ELF1, OSBPL7, BUB3, DZIP3, DPY19L4, FRMPD3, ALDH1L1, MT1E, SURF4, LDHA, SPATA13, GTF3C6, CAPRIN1, IARS2, RBL2, HOXB4, PRKCH, GMPS, VSTM2A, CADM4, SETDB1, BAZ1B, TBC1D22A, JSRP1, IRX5, F3, ZNF365, PIK3C2A, RAB11FIP5, CALHM1, THUMPD1, SLC6A11, SP8, SOX11, AMOT, ALX4, IFNLR1, CUL1, ACSS1, ALKAL1, CLDND2, IL10RA, BIN2, TTF2, NQO1, ENTPD3, DCAF12L1, SLC36A2, SERP2, CBX6, ICMT, PCDHA1, EEF1A2, UNC5A, RALY, SOHLH1, FAM78B, DDOST, NKX2-5, TRPC3, GHITM, RCAN2, ITPRID1, NEK10, EIF4EBP2, RITA1, UBE3B, RHOU, PTGIS, PARD6G, RHO, DELE1, COL6A2, RPRML, TTC31, PTPN7, HSH2D, CST7, EIF4G3, CXorf49B, TBX3, DYRK1B, CHCHD3, GOT2, SLC16A9, IGFBP4, MRPL19, DMPK, VANGL1, ZCCHC2, ZRANB1, SPATC1L, C8G, AHNAK2, EMILIN3, RMC1, DNAJA2, FIGN, AGAP1, PSMC4, GNAO1, STRIP1, IRX2, SRSF4, ST8SIA1, SIRT2, WNT10B, C1orf105, CXCL6, CTPS1, ITPRIPL1, FFAR1, FAM161B, WDR41, ID2, VEZT, CCR5, CYTH1, PPP1R11, DERL1, ANK2, MAPK11, CYP27C1, TULP3, CREB3L1, SP6, APOBEC3H, PIP4K2A, MAGEE1, TOR1A, C4orf50, ENOX2, UBE2O, TCAF2, MARCHF4, IL20RA, DAP3, CIAO2B, STOM, CROT, GCGR, SUSD1, OTUD3, ERAP2, SFT2D2, EPS15, NOS1, HIF1AN, EMC9, CLIP4, SH3RF2, ADRB2, GML, SIT1, OSR2, COL22A1, ELMOD3, SMARCE1, PTBP3, ASCL2, TPBG, H2AZ2, CCDC136, TNFSF9, CDK17, STING1, TXNDC12, ZBTB39, SYTL2, VAV3, MICB, RTP5, BROX, SLC35B2, SPON2, R3HDM2, INSM1, BTN3A1, EBI3, CD59, ARHGAP29, KLHDC7B, ABHD14B, HNRNPK, DHCR24, TAF5, GNL1, MRS2, STAC, SNX5, PIK3R1, FBXW7, ENTPD2, TMEM102, ATPAF1, EFNB3, PSG11, B3GNT6, PLCXD2, VGF, RGS11, DENND1B, DORIP1, CEP128, PITPNB, ELP5, TMEM14A, HIVEP3, MEI4, H2BC12, ADAMTS15, REST, SLC39A8, HNRNPLL, SLC25A43, KCNA4, ATE1, GRM5, PCID2, MEAF6, OTUD4, ARFGAP2, RAB5B, TAP1, MVB12B, MAP4K1, TMEM178B, SGCD, GNLY, CGB7, SASH3, ADCYAP1R1, ABHD1, VPS13C, VTI1A, AEBP2, HELZ, DCAF4, FBXO6, USP28, WRAP73, KLRC4, PCYT1A, BRD8, ELAPOR2, SMURF2, NME9, PWP1, CIDEA, TOGARAM2, FAM111B, KLF12, ATF7, RAB29, MS4A6E, ZKSCAN8, VPS37B, PLEKHG4B, CBR1, GTF3C3, SSX2IP, AQR, STAT5A, CRYBB3, ENPP5, PHACTR4, SLC4A8, TBXT, UBE2T, TTC22, CXXC4, TSEN54, IL18RAP, ARHGAP42, PCDHA3, KMT2E, TSPAN17, B4GALT2, TMEM132D, GOLGA7B, TGIF1, STAU2, SSBP4, LILRB1, LSM1, CAPN1, HS3ST1, STIP1, IL1RAPL2, AMZ2, TBC1D10C, CHN1, CIT, POLR1H, TCHP, ZBTB35, IDH3G, KLRG1, TM9SF2, MSC, ANKRD33, HOXB5, PDIA3, PTGDS, OAS1, FAM117A, PALB2, DECR1, ATG13, NR2E3, SEPTIN8, COX8A, FOXK2, TRAPPC10, ZC3H14, FHIP2A, IFI16, ATXN1, NOX4, SLC35G2, TRMT5, ZDHHC21, CHP2, PSME1, CNN2, FOXJ2, ESM1, SAP30BP, TRAPPC3, ODAD1, OTUD5, SCAMP1, DCTD, NCK1, MVD, PSMG2, AZIN1, SLC25A35, PPIAL4F, SMAD3, DBX2, WASHC2C, TRIM69, CXorf58, CHI3L2, PTPN12, APOA5, ITGB1, TSLIG3A, SLC47A2, ITGA4, ILRUN, TOX2, ERGIC3, SPSB1, PCDH8, PIK3C2B, CNOT6L, KAZALD1, PTPN4, POLR3C, CIMAP1D, MMS22L, FAM53B, BTN3A3, PERP, RETREG3, IWS1, FOXP2, KCNJ6, USP33, BLTP1, KLRC3, TNFRSF4, PTDSS2, PARP1, SLFN11, DCST1, H2BC12L, TRAF5, CREB3L3, FGF2, GTPBP1, GFRA2, ROPN1, HBE1, LRRC14, HOXB3, SEC13, TMED5, IL17D, FHAD1, GPLD1, LMAN2L, ARIH2, RGS3, KLRK1, ADRA2C, FICD, ASZ1, SAMD11, EVX1, SAR1A, ZC2HC1C, PCDHGA3, RAB11FIP4, BHLHE41, NDUFV1, ATP2A3, NAA50, ZNF385B, N4BP2L1, CDIPT, WIF1, NUDT15, TMEM151B, CYTH3, IGDCC4, PRKCQ, ZBTB49, FCRL6, ZDHHC16, CAPN2, CBLN2, ANKFN1, PHF11, CFLAR, KIF19, NIF3L1, TH, CLK3, SNTA1, OR2B8, SERPING1, SYCP3, PDCD4, YBEY, SH3BP1, RFTN1, TIAM2, CYCS, AJM1, GAB3, NKTR, KBTBD13, EVC, ERMARD, DMRTA2, TJP2, ARFIP2, OXSR1, RFC2, DNPH1, ATG4A, KAT6B, UBE2L6, NCBP3, RNF121, IL27RA, MAN1B1, CCZ1, DPAGT1, CDKN1B, OFD1, TUBB8, DEK, EIF1AD, NUDT21, PIF1, GCNA, TERF2IP, EPHA10, DLK1, DNAJC12, MAF, THADA, NUTM2G, TBX21, CCDC88C, LHFPL1, DCAF7, ALKBH5, ARMS2, PRR33, KCNK3, MTA2, DDIT4L, PLCB1, NANOGP8, PCDHA12, CHST3, COLGALT2, APOL1, GALNT17, PPP1R16B, GFI1, DDB1, RNF38, POLA1, MAP6, DHFR2, ANKUB1, DMRTC2, DDX6, SH3KBP1, FOXD4, CNBD2, IRAK1, GPR37, CASKIN2, R3HCC1L, CSMD2, SRM, FLAD1, FBXL4, KIF13B, CPNE7, TRNAU1AP, EXOG, BAP1, WARS1, DNASE1, TAPBPL, ST6GALNAC6, TEKT2, MINPP1, CD244, CLEC2D, EIF4G1, PREX1, SLC9A2, RWDD2B, TNIK, RALGAPB, ACTA2, KIF4B, TACO1, RTL1, MCM9, SMURF1, CD1B, GFRA1, PTGDR, LRRC34, PLEKHM3, CDC42SE1, CACNB1, GBP3, IDH2, LGR6, WNT3A, ZBTB43, SACK1A, RBBP8NL, TENT4B, CCNB3, TMEM62, MED6, MTPN, TAP2, TMEM108, OR1B1, NCR3LG1, SYPL2, DUSP12, RNF26, CHST12, IL12A, PCDHGC5, CDC26, SGO2, DNAJB6, BNC2, SRSF5, MAST2, SCN3B, PPIE, SND1, SNRNP35, GFPT2, FOXD1, C1QL4, DACT3, SOX13, CHGB, CCR4, DCLRE1A, METTL13, ICAM5, TOGARAM1, DMWD, ARHGAP10, KRT86, STARD7, BAHD1, JMJD6, KIAA1191, SOX17, MRPS5, ZIC5, UBE2D4, NUDC, SLAMF7, DGKK, SLC26A4, CISD1, LAG3, LTV1, TMEM82, PCDHGA5, DNAJB12, ACER1, CCDC185, COPB1, FYN, ADRA1D, TIGIT, RUSC1, HDAC3, ANKRD44, UBE2F, TM9SF3, ADNP2, DOHH, TXLNA, POU3F3, PPIA, BRD2, ATXN7, DOCK11, NODAL, PTPN14, CTSW, DMTF1, PIK3R3, NUBP1, TIPARP, CRY1, C1orf216, SLC14A2, ACBD5, KHSRP, ATP9A, ZNF236, DUSP15, PCDH1, DR1, SCO2, ECPAS, KCTD5, LHX2, LAMTOR2, TEKT5, RNASEH2A, ELAVL1, CX3CR1, ANXA6, LDAH, RASSF1, EPO, POU3F2, CCDC42, POLDIP2, RTKN2, PDP2, PSMB10, ASCC3, KLHL31, SLAMF6, INPP5K, OTX1, SEPTIN1, CRHR2, SH2D2A, UHMK1, STK38, MYO3B, BICRAL, NDUFS2, ZFP69, LANCL3, CALCOCO1, CEP250, PPP2R2B, HSPA2, CYYR1, ZC3HAV1, TAOK3, LYAR, ARHGAP40, LMF2, UTS2R, ASIC2, LPCAT1, ATP2B2, NKAIN4, NSDHL, SRPRA, FAP, RORA, HOXC4, ZFP92, ANKS1B, POFUT4, COLEC11, MT2A, SNX12, TMEM64, RFX4, GALNT10, CCDC70, ITM2A, PCDHB10, RAP2A, TRAFD1, PANK1, ZNF410, CHST10, KIZ, PGAM2, SMC2, MTBP, ECT2L, GUCY1A2, CLEC17A, DNAJA1, KIAA1671, CREM, EMP2, USP12, OTUB2, SLC20A1, ZBED4, PHYHIP, GPR174, MAP4K5, CES5A, ZDHHC19, EXOC2, BZW1, PSKH1, ITGB7, ASIC4, EMILIN1, TBC1D25, PGAP3, ISCA2, HENMT1, POP4, TSPYL1, RANGAP1, CSNK1G1, ZBTB44, MGAT2, ATP1B3, TM2D1, S1PR5, IL12RB1, RPE, MSX1, UBE2Z, LRRC14B, CD37, SLFN12L, GATA3, CD2, CCT6B, ATXN10, EOMES, FZD7, CASP7, SEC22C, ARAP2, CDK2AP2, GSDMC, KHDC1, KLHDC4, GCH1, AMBRA1, SOX9, CD80, IL18BP, PCDH7, NBR1, MANEAL, CD72, CADM1, ANAPC5, PTPN22, MET, GRSF1, DCTN4, ZNF451, POMGNT1, RALGDS, CDC16, CRCT1, LAYN, TSNAXIP1, OLIG3, EOLA1, UPRT, ZNF57, CST5, PLCL2, BRSK1, PLA2G4D, ELK4, FNDC5, APOD, PIGS, EXOSC1, HOPX, PCDH15, WIPI2, ADAR, TIMM23, PDK3, WIPF1, A4GALT, APOL3, RORB, PCSK7, G2E3, CHMP4C, FEM1A, MCM8, TRIM22, TMEM210, YTHDF1, HOXD9, EPRS1, ZBED2, ZAR1, FBXO34, CELF5, TIPE3, SNRPB, GDPD5, SLC18A3, CYP24A1, PCDHGA11, CHST14, SRSF9, ASTL, PCDHA13, ADAMDEC1, VPS13D, USF1, WT1, DTX3, CD38, TLL1, HSF2BP, FYTTD1, TTC5, TRIP4, SYNGR3, UNCX, KLRD1, ADAMTS14, PFDN4, SMU1, CPM, ARX, ADIPOR2, SAPCD2, DNAJC9, USP31, BCL9L, WDR83OS, BLMH, TBC1D20, CXCR3, HM13, UBR7, ATOX1, ERFE, GLS, NR2E1, HADHB, SMIM14, CLEC14A, INSL3, SLFN12, FAM24B, GLOD4, PSG8, PRR5L, PTDSS1, SHE, AP1G2, IHH, CCDC74A, PARP8, RACGAP1, RNF168, TYMS, LRRC2, WDR55, TFCP2L1, PSME2, TBC1D5, PAX2, SLC22A2, SKIC8, KRT17, PCDHGA9, SELENOP, KPNA2, PIGT, PCDHGB5, CCT6A, GALM, PSKH2, USP39, SNRPA, KIF21B, KCNA3, SBSPON, WDR64, ATAD2, LYSMD1, MAP3K10, HYLS1, XPNPEP1, MAP9, HSD17B14, SLC38A12, C11orf21, TSSC4, PACSIN1, L3MBTL4, IQGAP2, NSUN4, IL7, FLNA, KHNYN, IL17REL, FBXL8, BRD10, MR1, KATNAL1, TMEM200A, BMPER, EXT2, NCAM1, RGS13, KIF22, APEH, COL14A1, PARP9, TMEM51, LBX1, PTPN13, CCL22, ACHE, FBXO5, SYT13, TFAP2C, PSMB8, NAA40, MRPL44, ARHGEF3, BSN, ETV3L, ATP2B4, FGF4, SFPQ, PHPT1, PMF1, PSMG1, DOCK6, GLB1, DCUN1D3, DIO2, SPIC, TFPI, WSCD2, NFATC3, CCT8, SGPP2, DUSP2, IRF1, RPS6KC1, DDB2, TPRG1, SUGP2, IL6, CIMAP1B, NDRG4, ROR2, PPM1G, EN1, TULP4, CDH17, ORMDL3, SMKR1, RPF2, KHDRBS3, ZDHHC6, METAP1, MTMR14, HNRNPUL1, SH3BP5L, MKRN2, NRIP2, STARD9, HOXC5, PDE4A, ZNF335, MALT1, RGS1, MTO1, ATOSA, PRY, EBP, CBARP, PYM1, NPAS4, MSI1, NAP1L5, RBBP9, ELP3, CT47B1, ZNF341, CIMIP2A, AASDHPPT, LLGL1, KCNT1, ENDOD1, ZNF281, ADAMTS7, DPP9, SACK1D, HOXA10, NKG7, PATL2, RBM6, SLC25A42, NCOA7, KMT2A, RGS9, MADD, ERMP1, UBE2S, ARID1B, ANAPC7, ISM2, SPINDOC, TOX, GPR19, HECTD3, GCLC, YIPF3, ANXA13, WWP2, RFC1, GRAMD1B, UTRN, SLC4A4, IRS4, SP100, SUDS3, TRIM72, UBE2G2, FGR, RAB9A, RAB6C, HDGFL3, CAMSAP1, YIF1A, TBC1D7, DTYMK, KCTD9, DDX47, OIP5, EDARADD, MUL1, HABP2, OTUD7B, P2RY8, SKAP1, PIWIL1, RIPK1, TRIB2, PFKP, FNBP1, TAF1B, DCAF6, NTN1, KLRC1, STOML2, DPP6, KCTD11, AQP2, DNAI3, GNRH1, ISL1, PCDHAC2, C1orf21, CRYZ, PUS7, RAB27A, LSG1, MMP14, TMEM150C, CADPS2, SIX5, SELENOS, NUB1, SRP54, SLAMF1, SLC16A8, WDR81, ATP1A3, PARP3, CYB5B, COMMD4, DDRGK1, ATP5MC2, PSMD7, CTRL, GPR149, MRGPRX3, OGDH, ACE, ESRP1, CCNDBP1, RAP2B, JAKMIP3, MAP3K8, RNF114, TMCO2, MED16, ADCY1, CACNA2D2, AAGAB, ULBP2, TTC16, C1GALT1, PERM1, C19orf12, LMNB2, HOXB13, RAP1GAP2, ACTR5, LEPR, CLIC5, ZBTB38, RMI2, CFDP1, TRIP12, HAUS7, GTF3C4, DHX30, NUTM2E, LBR, MEI1, SYNE2, NCALD, GAL3ST2, BMAL1, TMLHE, TEX264, SYS1, GALNT18, RASGEF1C, LRCH1, ATG2A, FOXL2NB, C6orf62, ZIC4, UGGT1, UBFD1, PCDHGA10, CEP295, RAB38, VGLL4, P2RY10, FAM91A1, CFH, SLC1A7, SLFN5, FAM170B, QRICH1, DNASE1L2, DVL3, RXFP3, XDH, RPN2, RNF34, SHOC1, RGR, LCP2, SURF1, YWHAZ, STAC3, NAGLU, MRPS18A, KLRC2, SUV39H1, TCFL5, HSPA12B, PRMT2, KCNA2, PIK3C3, DDX11, ZFYVE19, ALK, LGALS7B, FKBP2, PAXX, EPB41L4A, TVP23C, FBXL17, STK39, RRH, NACAD, CD300A, NOP2, ZBTB21, AGFG2, SLC25A31, BKGD, TMEM181, TMEM87A, CASP8, CCM2L, NPIPB8, PDE12, C12orf75, XPNPEP2, SLC75A1, GMCL2, CDCA8, TMPRSS3, GZMM, APH1A, CCNO, CDX2, JAKMIP1, CTNNB1, CEACAM16, SLC39A7, NR1H3, GSTK1, RASA3, UBE2M, ZNFX1, ADGRG5, S1PR1, ASPHD1, DSCC1, MAD2L2, PANK2, NPDC1, WAC, POU5F2, FUZ, LLGL2, NEU3, SFTPC, EIF3A, RNF8, H2BC9, PADI6, TMEM237, PTPN5, WDFY1, GJB7, FYB2, GIMAP6, CENPO, GOLGA8S, LDB3, SLC25A33, PTPA, MAB21L4, POU2AF3, NDUFB9, DBF4, MOS, MDH1, PALM3, TSSK4, RCC2, ARHGEF19, SLC25A38, SLC2A10, HSPB6, TGFBR3, RASGRP1, GPR171, PDE1A, GK5, PDGFB, PTRH1, LNPEP, TFAP2B, TEDC2, IRF2, UTP15, PPP1R14C, TSPAN14, PHLDA3, GOSR2, SLC10A3, FAM78A, CASZ1, DCSTAMP, KCNV1, EZR, RAB37, SEPTIN4, MANBAL, GRTP1, CRACR2A, RIC1, TBR1, ACSF2, GLB1L2, SUGT1, FBXW4, STRA6, HMX2, NTF4, PROB1, SMAD4, MPHOSPH10, ADAM11, EPS8L1, GPS1, PCBP4, XCL2, CHGA, ASH1L, F2R, MT1F, HOXA1, RTL6, MROH8, DPEP1, SH3BP5, DIAPH1, PLEK, DPYD, RTP1, CDKL1, GLCCI1, NGFR, GZMA, PECR, CD160, SLC25A18, FNIP2, WDR5, PKIB, BAK1, TSR2, ZNF473, NAV2, AGK, PI4K2A, APOL2, DYRK3, PCNT, BBC3, NOL4L, H2BC5, BFSP1, S1PR2, CTNNBL1, SLC9A9, RPP38, BTN3A2, FIBP, CPN2, CA13, NECAP1, CREB3L2, ACTR1A, IL19, VDAC1, TLK2, PARP15, KLK14, SAP30L, ICA1, SPMIP8, ENOX1, TMEM268, TMTC4, ARHGAP35, OVCH1, NR5A1
